Gene lists read by software from the paper's tables and supplementary files (Rummagene). Names were converted to human gene symbols, whatever the organism studied; row order is not kept.

Genes (17): ADIPOQ, CEBPA, CKM, FABP4, HMBS, LEP, MB, MYF5, MYH2, MYH3, MYH7, MYL1, MYL2, MYMK, MYOD1, MYOG, PPARG
Column: cells-14-01807.nxml-Table_1-Gene_ID

Genes (10): CBLN4, CD93, CHRNG, MYL11, MYO18B, MYOD1, MYOG, PDGFB, SELE, SELP
Column: cells-14-01807.nxml-Table_2-Gene_ID

Genes (7): APCDD1L, ASIP, CDH20, DCDC1, KCNJ5, SP9, TBX5
Column: cells-14-01807.nxml-Table_3-Gene_ID

Paper: PMC12650837
